Gene lists read by software from the paper's tables and supplementary files (Rummagene). Names were converted to human gene symbols, whatever the organism studied; row order is not kept.

Genes (212): A4GNT, ADAMDEC1, ADAT2, ADTRP, AFAP1L2, AHR, ANLN, AQP5, ARF4, ARHGAP11A, ARHGAP11A-SCG5, ARHGAP11B, ARHGEF19, ASB4, ASPM, BLM, BMAL2, BRCA2, BUB1B, BZW2, C21orf58, C3orf80, CA12, CA8, CAPN9, CCNE1, CDC20, CDC45, CDCA2, CDCA4, CDCA5, CDH3, CDKN2A, CDKN2B, CDKN3, CDX2, CEACAM5, CELSR1, CENPE, CENPF, CENPH, CENPK, CEP55, CGREF1, CHEK2, CHRM3, CKAP2, CKS2, CLDN18, CLIC3, CLSPN, COMP, CTHRC1, CXCL13, CXCL14, CXCL17, CXCL5, DBF4, DDIAS, DEPDC1, DIAPH3, DLGAP5, DQX1, E2F1, E2F7, E2F8, ECT2, ENC1, ERVV-1, EXO1, EZH2, FAM111B, FAP, FER1L6, FEZF1, FGFBP1, FNDC10, GALNT6, GPRIN1, GRIN2D, H1-5, H2AC11, H2AC4, H2BC12, H2BC14, H3C11, H3C14, H3C15, H3C3, H4C13, H4C9, HELLS, HMMR, HOXB6, HOXC6, HSF4, IDO1, IGF2BP3, IQGAP3, ISL1, JPH1, KIF14, KIF18A, KIF18B, KIF20A, KIF26B, KIF4A, KIFC1, KLHL35, KRT16, KRT17, LAMB3, LOC107985915, LRP8, MANEAL, MDK, MECOM, MELK, METTL1, MEX3A, MIA, MINAR1, MMP11, MRAP2, MUC2, MYBL2, MYEOV, MYO10, NCAPH, NDC80, NEK2, NLE1, NLN, NME1, NOXO1, NUSAP1, OLFM4, PACC1, PBK, PCLAF, PCSK9, PDIA2, PGA3, PGA4, PGA5, PLA2G7, PLEKHS1, PMCH, POLQ, PPAT, PPM1N, PPP1R14B, PPP1R1B, PRR11, PRSS21, PTTG1, PUS7, PYCR1, RCC1, REG1A, REG4, RFC4, RHOV, ROS1, RPGRIP1L, RRM2, S100A10, S100A11, SALL4, SATB2, SCEL, SERPINB5, SFRP4, SGO1, SHCBP1, SHMT2, SIX4, SLC26A6, SLC26A9, SLC35D4, SLC44A5, SLC6A14, SPDEF, SPINK4, SULT1E1, SYT12, TAFA5, TBX18, TEDC2, TFAP2A, TLX2, TM4SF20, TMEM132A, TOP2A, TPBG, TPX2, TRIM54, TRIM59, TRIP13, TROAP, TRPV4, TTK, UAP1L1, UBE2C, UHRF1, UTP25, VANGL1, VCAN, VWA3B, WDHD1, WNT2, ZNF185
Column: 41419_2024_7171_MOESM5_ESM.xlsx-GSE202497_EarlyGBC-NT-Symbol

Genes (224): ABHD12, ACACA, ACBD5, ACSL4, ALDH3A2, ALG9, ANKLE2, ANO10, ANO6, APOL2, ARF3, ARF6, ARHGAP1, ARL6IP5, ARL6IP6, ASPH, ATL3, ATP13A1, ATP6AP1, ATP6AP2, AUP1, BET1, BRI3BP, BTN1A1, CALU, CAMLG, CANX, CCDC47, CDKAL1, CEACAM6, CERS2, CHML, CHP1, CISD2, CLCC1, CLPTM1, CNPY2, CYB5A, CYB5B, DDOST, DDX10, DEPDC1B, DGKE, DHCR7, DHRS7, DNAJB11, DNAJC1, DNAJC10, DNAJC3, DPY19L1, DPY19L4, EBP, EI24, EIF2AK3, ELOVL1, EMC7, EMD, ERAP2, ERGIC3, ERP29, FA2H, FAF2, FAM114A2, FREM3, GALNT2, GALNT3, GALNT7, GCC2, GJA1, GLG1, GOLGA2, GORASP2, GOSR1, GOSR2, GPAT3, GPAT4, GRAMD4, HAL, HLA-A, HM13, HMOX2, HSP90B1, HSPA5, HYOU1, INF2, ITGA2, ITGB1, JPH2, JPH3, LBR, LEMD3, LMAN1, LMAN2, LMAN2L, LNPK, LRPAP1, LTAP1, MANF, MARCKS, MBOAT7, MCCC1, MCTP1, MFSD8, MGAT2, MLEC, MMGT1, NDC1, NPTN, NUCB2, NUP155, NUP35, ORMDL2, P4HB, PASK, PC, PCCA, PDIA3, PDIA4, PDIA5, PDIA6, PEDS1, PGRMC2, PIGU, PKMYT1, POFUT1, POR, PPIB, PRDX4, PRKCD, PRKCSH, PRXL2A, PTPN1, PTRH2, RAB18, RAB1A, RAB21, RAB27A, RAB27B, RAB2A, RAB31, RAB3GAP1, RAB6A, RAB7A, RABL3, RAP1B, RCN1, RDH11, REEP4, RPN1, RPN2, RUSF1, SACM1L, SAR1B, SCD, SDF4, SEC16A, SEC22B, SEC62, SERPINB12, SERPINB3, SGPL1, SLC12A2, SLC1A5, SLC30A6, SLC30A7, SLC33A1, SLC6A8, SLC7A5, SMIM12, SMPD2, SNAP47, SNX19, SOAT1, SPCS2, SRPRB, SSR1, STBD1, STIM1, STT3B, SYAP1, TBL2, TEX264, TMCO1, TMED9, TMEM109, TMEM161A, TMEM201, TMEM209, TMEM214, TMEM230, TMEM35B, TMEM38B, TMEM9, TMEM97, TMPO, TMX1, TMX3, TOR1AIP2, TRAM1, TRIM13, TRPM7, TXNDC12, TXNDC5, TYW1, UBE2J1, UBIAD1, UBXN4, UGGT1, UGT1A6, UGT8, UNC93B1, USP33, VAPA, VEZT, VKORC1L1, VMA12, VMA21, VMP1, VRK2, WDR41, WLS, YIF1A, YKT6, ZFPL1
Column: 41419_2024_7171_MOESM10_ESM.xlsx-MS_BioID-Protein_Name

Genes (20): ANO6, ARF6, FREM3, HLA-A, HSPA5, ITGA2, ITGB1, LEMD3, MARCKS, MBOAT7, MCTP1, NPTN, P4HB, PPIB, PRKCD, RAB1A, SLC12A2, TMEM201, VEZT, VMP1
Column: 41419_2024_7171_MOESM10_ESM.xlsx-MS_BioID_Candidates-Protein_name

Genes (5): CEACAM5, CEACAM6, ITGA2, ITGB1, PRKCD
Column: 41419_2024_7171_MOESM11_ESM.xlsx-siRNAs-Unnamed_1

Paper: PMC11519453
